Paper: PMC10926228
Gene lists read by software from the paper's tables and supplementary files (Rummagene). Names were converted to human gene symbols, whatever the organism studied; row order is not kept.

Column: mmc2.xlsx-Supplementary_Table_2-Unnamed_2; mmc2.xlsx-Supplementary_Table_2-Unnamed_3; mmc3.xlsx-Supplementary_Table_2-Unnamed_2; mmc3.xlsx-Supplementary_Table_2-Unnamed_3
Genes (186): TIAL1, SUPV3L1, FUS, UPF1, MAK16, LIN28B, IGF2BP2, UTP18, ABCF1, G3BP1, HNRNPK, SF3B1, HNRNPU, NUSAP1, SF1, AKAP1, LARP4, BCCIP, QKI, AKAP8L, PRPF8, PA2G4, PABPC1, RPS3, PUM1, TARDBP, RBM39, DROSHA, ASCC1, RBM22, SAFB2, PUF60, DDX21, RRP9, METAP2, EIF3A, FKBP4, MSI2, GRSF1, DKC1, RPS19, U2AF2, SUCLG1, STIP1, PABPC4, CALR, DDX47, DDX6, DAZAP1, GPKOW, TUFM, SRPK2, EIF2S1, NCBP2, SND1, HNRNPAB, EIF4B, RAVER1, PKM, CCAR2, HNRNPA2B1, SRSF3, SF3A3, ZC3H8, HNRNPLL, CIRBP, IGF2BP1, SLBP, NSUN2, SUGP2, FUBP3, EIF4G2, AGGF1, PARN, SNRNP200, ILF2, SSB, HNRNPF, BUD13, CPSF6, UPF2, MBNL1, NONO, EIF3H, SRSF9, HNRNPM, RBFOX2, SART3, BCLAF1, CNOT7, SRP68, CCDC124, GEMIN5, EFTUD2, PRPF4, LARP7, DDX19B, XRN2, SMN1, G3BP2, STAU1, EIF4A3, AQR, POLR2G, RPS10, HSPD1, HNRNPD, EXOSC9, SSRP1, SERBP1, DDX5, EEF2, PPIG, SRSF4, EIF2S2, SUB1, PPIL4, PUM2, XRCC6, HNRNPA1, CKAP4, ZRANB2, HNRNPC, SFPQ, GLRX3, EWSR1, EIF3D, PCBP1, ACO1, SRSF1, PABPN1, MATR3, ADAR, SRSF5, DNAJC21, APOBEC3C, RBM17, GTF2F1, XRCC5, SF3B4, U2AF1, CCAR1, CPEB4, DDX3X, PPP1R8, PTBP1, CPSF7, FTO, RPS3A, YTHDC2, HNRNPL, WDR43, RPLP0, PCBP2, FASTKD4, UCHL5, DDX1, RBM25, FIP1L1, ZNF622, IGF2BP3, CSTF2T, RPS2, FXR1, EIF4G1, TIA1, HDGF, RPS5, RCC2, MAGOH, NAA15, KIF1C, NELFE, DDX24, PRPF6, SBDS, HNRNPA0, UBE2L3, SUPT6H, FASTKD2, KHDRBS1, WDR3, XPO5, ETF1, KHSRP, NPM1

Column: mmc2.xlsx-Supplementary_Table_4-Unnamed_1; mmc5.xlsx-Supplementary_Table_4-Unnamed_1
Genes (237): HNRNPK, TFIP11, RBFOX2, DDX19B, MAGOH, AKAP8, RBM25, PHF6, EIF4G2, AKAP1, EIF2S2, DDX59, STAU1, NAA15, SDAD1, SSB, RPS5, ZC3H8, LARP4, FASTKD4, DDX52, MTPAP, EIF3D, GTF2F1, CSTF2T, PCBP1, RBM27, HSPD1, RBM5, PKM, PPIL4, RPLP0, EFTUD2, RBM34, HNRNPL, HNRNPU, NOLC1, AUH, AATF, TUFM, LIN28B, NUSAP1, CKAP4, RPL23A, IGF2BP2, ILF3, XPO5, SLTM, DROSHA, HNRNPA2B1, ZNF622, AKAP8L, RBM47, SNRNP70, CALR, RPS2, RPS19, FKBP4, MSI2, BCLAF1, RPS10, DDX3X, FMR1, KHDRBS1, SRSF7, CPSF6, NSUN2, FASTKD1, ZRANB2, UPF2, RECQL, NKRF, CCAR2, SFPQ, IGF2BP1, NELFE, SRSF3, NUP35, GRWD1, CCAR1, GPKOW, UPF1, HNRNPUL1, CSTF2, DDX1, PUM1, SRP68, FUS, TAF15, SRSF4, ILF2, PCBP2, FAM120A, RBM14, QKI, UCHL5, SLBP, RBM15, PA2G4, PNPT1, DDX6, PTBP1, CIRBP, DDX27, CELF1, RTF1, DNAJC21, SBDS, XRCC6, PPIG, FASTKD2, SERBP1, DNAJC2, HNRNPF, ACO1, IGF2BP3, ABCF1, SAFB2, KIF1C, DDX28, NIP7, SSRP1, HNRNPM, EIF4G1, XRN2, TARDBP, G3BP2, NUFIP2, DDX5, PUS1, MATR3, DHX30, FTO, RACK1, EIF4A3, EIF3G, SUPV3L1, RBM39, SART3, FXR1, GEMIN5, PSIP1, BOP1, HDGF, METAP2, SF1, CEBPZ, MARK2, U2AF2, SF3B4, SMN1, EIF2S1, HNRNPC, CDC40, PRPF6, SUPT6H, DDX21, NCBP2, RBM22, G3BP1, SRSF1, CPSF7, SUB1, EXOSC5, EIF3H, HLTF, ETF1, SMNDC1, STIP1, HNRNPA1, HNRNPA0, BUD13, CNOT7, EWSR1, SUGP2, NOL12, AARS1, BCCIP, FIP1L1, GRSF1, UTP3, DDX24, DAZAP1, PUF60, LARP7, ASCC1, RCC2, ATP5F1C, KHSRP, ADAR, DKC1, NPM1, EXOSC9, PRPF8, RPS3A, RBM17, SRSF5, UBE2L3, TIA1, HNRNPAB, HNRNPLL, YBX3, U2AF1, DDX55, SUCLG1, TRA2A, SRFBP1, LSM11, ESF1, PABPC1, SF3B1, PES1, PUM2, PRPF4, APOBEC3C, KRR1, FUBP3, AGO1, NONO, SND1, XRCC5, EEF2, RO60, TRIM56, RAVER1, PARN, PABPC4, RRP9, SRSF9, SNRNP200, UTP18, DDX47, SF3A3, HNRNPD, AGGF1, TIAL1, EIF4B

Column: mmc2.xlsx-Supplementary_Table_4-Unnamed_7; mmc5.xlsx-Supplementary_Table_4-Unnamed_7
Genes (235): PUM1, UTP18, POLR2G, ILF3, SRFBP1, AQR, PUF60, EIF3A, IGF2BP1, DDX21, SMNDC1, TRA2A, NELFE, EFTUD2, MSI2, PCBP1, LARP4, BCCIP, EIF4G1, UBE2L3, TUFM, DNAJC21, EXOSC9, UPF2, SFPQ, SLBP, CEBPZ, FXR1, CKAP4, TRIM56, UPF1, DHX30, CELF1, DNAJC2, LSM11, CNOT7, KHSRP, EIF4A3, HNRNPAB, CPEB4, CCAR2, TARDBP, UCHL5, EWSR1, HNRNPK, GRSF1, RBM15, PA2G4, NUSAP1, MBNL1, SUPT6H, AKAP8L, AKAP1, RRP9, DDX3X, STIP1, GEMIN5, PABPN1, TIA1, PRPF8, YBX3, KIF1C, GTF2F1, KRR1, SF1, NCBP2, SRSF5, ASCC1, PPIG, HNRNPM, FMR1, PABPC1, PUM2, ADAR, ABCF1, SRSF1, ZRANB2, RPS19, CPSF7, HNRNPC, SLTM, TAF15, APOBEC3C, UTP3, RBM34, FIP1L1, SF3B4, DAZAP1, TRNAU1AP, RPS3A, DDX27, GPKOW, HNRNPA1, AGGF1, RCC2, PCBP3, AUH, FXR2, RBFOX2, EIF3G, PTBP1, DDX24, XRCC5, NOL12, CCDC124, SF3B1, WRN, SYNCRIP, EXOSC5, METAP2, PNPT1, G3BP1, TIAL1, SDAD1, LIN28B, DDX6, DDX47, HSPD1, ESF1, SMN1, SUCLG1, PARN, NONO, SND1, PPP1R8, WDR3, FKBP4, IGF2BP3, GLRX3, BUD13, DDX1, BOP1, XRN2, SSRP1, RBM25, NFX1, SART3, WDR43, FTO, HNRNPU, RBM39, DDX19B, QKI, NPM1, PABPC4, CPSF6, SAFB2, EIF2S2, CSTF2T, HNRNPUL1, FUBP3, DROSHA, KHDRBS1, SRSF9, FASTKD4, SNRNP200, AKAP8, G3BP2, PPIL4, SSB, FASTKD2, CSTF2, NSUN2, FAM120A, EIF3D, EIF4B, U2AF1, SF3A3, RAVER1, MTPAP, SUB1, CCAR1, EEF2, HNRNPA0, PSIP1, EIF4G2, GRWD1, RO60, SERBP1, PRPF6, HNRNPH1, PHF6, U2AF2, DDX52, ATP5F1C, CIRBP, TRIP6, SBDS, SRSF7, PCBP2, PES1, HNRNPL, DDX51, MAK16, RPS3, SRP68, RPS10, DDX55, PUS1, ILF2, NAA15, SUGP2, RBM17, LARP7, SAFB, RBM22, IGF2BP2, BCLAF1, NUFIP2, HNRNPA2B1, AGO1, AATF, SUPV3L1, TFIP11, RECQL, MATR3, YTHDC2, XRCC6, SRSF4, XPO5, EIF3H, AARS1, RTF1, DDX28, SRPK2, HLTF, FUS, PKM, ZC3H8, EIF2S1, HNRNPF, MAGOH, DKC1, STAU1, ZNF800

Column: mmc2.xlsx-Supplementary_Table_5-Supplementary_Table_5_Ground_truth_data_used_as_input_for_model_training; mmc6.xlsx-Supplementary_Table_5-Supplementary_Table_5_Ground_truth_data_used_as_input_for_model_training
Genes (34): AKAP1, HNRNPUL1, FKBP4, DDX59, EFTUD2, LARP7, GTF2F1, UCHL5, BCLAF1, LIN28B, KHSRP, SND1, NCBP2, SUGP2, PTBP1, RBFOX2, RBM5, DDX3X, LARP4, G3BP1, SUB1, GRWD1, EIF3H, SSB, PRPF8, QKI, HNRNPK, TIA1, DROSHA, ILF3, SF3B4, NOLC1, PCBP2, SLTM

Column: mmc2.xlsx-Supplementary_Table_6-Unnamed_1; mmc7.xlsx-Supplementary_Table_6-Unnamed_1
Genes (26): PARP1, ETV1, SOX4, MAP3K7, PCGF2, MTDH, CKS1B, HNF4A, SATB1, NOX1, ALK, PARG, CXCR4, STAT1, ERBB3, CCNT1, HOXA9, NCOA1, NAMPT, HNRNPA2B1, CHD8, STK33, ERG, CREB1, PIR, XIAP

Column: mmc2.xlsx-Supplementary_Table_7-Unnamed_1; mmc2.xlsx-Supplementary_Table_8-Supplementary_Table_8_Literature_summary_on_the_sRNAeffector-predicted_miR_binder_effectors; mmc8.xlsx-Supplementary_Table_7-Unnamed_1; mmc9.xlsx-Supplementary_Table_8-Supplementary_Table_8_Literature_summary_on_the_sRNAeffector-predicted_miR_binder_effectors
Genes (10): HDAC2, RPS14, TP63, SFPQ, HDAC1, HDAC3, SIRT1, BMI1, H1-0, CTNNB1
